Paper: PMC11213072
Source: Rummagene, which extracts columns of genes from supplementary tables. Genes are given as human symbols even where the study used another organism, and not in the table's order.

Column: media-2.xlsx-S1_CurrSmk_to_DNAm_g1-UCSC_RefGene_Name; media-2.xlsx-S2_CurrSmk_to_DNAm_Reverse_g2-UCSC_RefGene_Name
Genes (189): ACAA2, ACKR3, ADCY7, ADCY9, ADORA2B, ADRA2A, AHRR, ANKK1, ANKRD33B, ANPEP, ANXA4, ARHGAP20, ARID5B, ARPC1B, ASAP1, ATP8A2, ATP9A, BHLHE23, BIRC6, C5AR2, CACNA2D4, CAPN15, CCDC88C, CCR8, CD52, CD80, CEBPE, CELF1, CNTNAP2, CPAMD8, DAB1, DCPS, DDR1, DENND3, DESI2, DIPK1A, DMRT1, DTHD1, DYNC2I1, EDEM1, EEIG1, ELL3, ETS2, ETV6, EVC, EVPL, EXOC2, EXOC3, EXT1, FBRSL1, FBXL18, FGF2, FLRT2, FRMD4A, FSIP1, GALNT2, GLIS1, GNAI1, GNG12, GNG7, GPR68, HAPLN3, HDAC4, HEXD, HK3, HOXA2, HOXA6, HOXA7, HOXB3, ID3, IGF1R, IL18RAP, ITGA2B, JAML, JARID2, JMJD8, KCNJ12, KLF2, KLHDC7B, KLRB1, KRT8, LCP2, LDLRAP1, LINGO3, LNX2, MAML2, MANF, MARCHF4, MAS1L, MTARC2, MTSS1, MTSS2, MTURN, MYH10, MYO1G, NEDD9, NEURL1B, NFE2L3, NFKBIA, NFKBIE, NLRC5, NOL7, NOTCH1, NPPA, NR2F6, NTMT2, PARD3, PCGF3, PCNX2, PDE7B, PDGFRB, PDZD2, PER1, PGLYRP2, PITPNA, PLEKHA6, PLEKHF1, POLRMT, POU2AF1, PPM1F, PPP1R15A, PRAM1, PRSS23, PSMA7, PTGDR, PTK6, RAD52, RAPGEF2, RBM26, RCOR1, RGS10, RHBDL3, RHOG, RILPL1, RNASET2, RPS18, RPS6, S100B, SCN7A, SEMA3C, SEMA3F, SERINC5, SFSWAP, SGIP1, SIN3B, SKI, SLC20A1, SLC24A3, SLC25A42, SLC39A1, SMIM7, SMPD3, SNED1, SOCS3, SPG7, SPON1, SPR, SPSB1, STAT4, STK25, TAF10, TBC1D16, TBC1D4, TCEA3, TNF, TNFRSF1B, TNRC18, TOLLIP, TP53I13, TPCN2, TPST1, TPST2, TRAM2, TRIO, TTC7A, UXS1, VARS1, ZBTB45, ZBTB46, ZC3H12A, ZC3H12D, ZC3H3, ZFPM1, ZFYVE21, ZMIZ1, ZNF354B, ZNF362, ZNF385D, ZNF7

Column: media-2.xlsx-S1_CurrSmk_to_DNAm_g1-NearestGene; media-2.xlsx-S2_CurrSmk_to_DNAm_Reverse_g2-NearestGene
Genes (380): ABLIM1, ACKR3, ACTN1, ADAM8, ADCY7, ADCY9, ADK, ADO, ADORA2B, ADRA2A, AHRR, AKT1, ALKAL2, ALPG, ANK3, ANKK1, ANKRD33B, ANPEP, ANXA4, ARAP3, ARFRP1, ARHGAP20, ARID5B, ARL4C, ARPC1A, ASAP1, ATP8A2, ATP9A, AVPR1B, AZIN1, BAK1, BHLHE23, BIRC6, BLCAP, C4BPB, C5AR2, CACNA1C, CACNA2D4, CAPN15, CARD11, CBFA2T3, CCDC88C, CCM2, CCNE1, CCR8, CD52, CD80, CD82, CD9, CD96, CDKN1A, CDKN2C, CEBPE, CELF1, CHLSN, CHRM2, CLIC4, CNTNAP2, COMMD7, CPAMD8, CREBBP, CRTC1, CSNK1G3, CSRP1, CUX1, CXXC5, DAB1, DAD1, DCPS, DENND3, DESI2, DIPK1A, DMRT1, DMTN, DPH5, DTHD1, DYNC2I1, EDARADD, EDEM1, EDIL3, EEIG1, EIF4G1, ELL3, ETS2, ETV6, EVC, EVPL, EXOC2, EXOC3, EXT1, EZR, FAM111B, FBRS, FBRSL1, FBXL18, FBXO5, FGF2, FJX1, FLRT2, FOXJ1, FOXP1, FRMD4A, FSIP1, GALNT2, GASK1B, GFI1, GLIS1, GNAI1, GNG7, GPR132, GPR68, GPX1, GPX6, GSE1, H3C10, HAPLN3, HDAC4, HEXD, HIVEP3, HK1, HK3, HLA-DQA1, HLA-DRB5, HMGA1, HNRNPA1, HNRNPF, HOXA2, HOXA7, HOXB3, HYKK, ID3, IGF1R, IL18RAP, IL1R1, IL4R, IL6, IMMP2L, INTS6, ITGA2B, ITGAL, ITIH1, ITPK1, JAML, JARID2, JMJD8, KAT6A, KCNJ12, KCNQ1, KIAA2012, KLF2, KLF6, KLHDC7B, KLRB1, KRT8, L3MBTL3, LARP4B, LCP2, LDLRAP1, LGALSL, LMAN2, LNX2, LRFN3, LRRC32, LRRC8D, LUC7L, LY86, MAD1L1, MAML2, MANF, MAPK7, MAPK8IP3, MAPKBP1, MARCHF4, MCRIP2, METTL9, MGAT4B, MIDEAS, MNMIP1, MOB2, MPPED2, MRPS34, MS4A3, MSRB3, MTARC2, MTSS1, MTSS2, MTURN, MYBBP1A, MYH10, MYO1G, NAB2, NAV2, NCF4, NCK2, NEDD9, NEMF, NEURL1B, NEUROG1, NFATC2, NFE2L2, NFE2L3, NFKBIA, NFKBIE, NLRC5, NOL4L, NOTCH1, NOX4, NPM1, NPPA, NR1H3, NR2F6, NRG2, NTMT2, PABPC4, PARD3, PATZ1, PCDH9, PCGF3, PCNX2, PDE7B, PDGFRB, PDZD2, PER1, PGLYRP2, PIK3R1, PIK3R5, PITPNA, PLEKHA6, PLEKHF1, PLXNA2, PNMA1, POLR2F, POLRMT, POMGNT1, POU2AF1, PPM1F, PPP1R15A, PRAM1, PRDM1, PRDM10, PRDM16, PRG2, PRMT1, PRSS23, PSMA7, PSMB1, PTGDR, PTGFRN, PTH2R, PTK6, PWWP2B, QSER1, RAB34, RAD52, RAPGEF2, RARG, RASL12, RB1, RBM26, RCN1, RCOR1, RECQL5, RETSAT, RGS10, RGS12, RGS13, RHBDL3, RHOG, RILPL1, RMI2, RNASET2, RNF182, RNF187, RNF223, RP1, RPL3, RPS6, RPS8, RUNX3, S100B, SCN4B, SCN7A, SCP2, SEMA3C, SEMA3F, SEMA7A, SEPTIN9, SERINC5, SERTAD2, SFSWAP, SGCE, SGIP1, SH3BP5, SHANK2, SIN3B, SIRT2, SIRT5, SKI, SLC20A1, SLC24A3, SLC25A42, SLC38A1, SLC39A1, SLC43A3, SLC8A3, SMAD6, SMG6, SMIM7, SMPD3, SNED1, SOCS3, SPG7, SPON1, SPPL2B, SPR, SPRY4, SPSB1, SSH1, ST6GAL2, STAT4, STK25, STMN3, STX2, TAF10, TBC1D16, TBC1D4, TCEA3, TENT5C, TIFAB, TMEM178A, TMEM184B, TMEM51, TMTC4, TNFAIP8, TNFRSF1B, TNFRSF8, TNIK, TNIP2, TNRC18, TNRC6B, TOLLIP, TP53I13, TPCN2, TPI1, TPST1, TPST2, TRAF3, TRAM2, TRIM69, TRIO, TRIOBP, TRMT112, TSTD2, TTC7A, TUB, UBE2C, UXS1, VGLL4, VPS26B, WDR1, WNT7A, YWHAQ, ZBTB16, ZBTB45, ZBTB46, ZC3H12A, ZC3H12D, ZC3H3, ZDHHC14, ZFHX3, ZFPM1, ZFYVE21, ZMAT4, ZMIZ1, ZNF354B, ZNF362, ZNF365, ZNF385D, ZNF492, ZNF7

Column: media-2.xlsx-S3_DNAm_to_CurrSmk_g2-UCSC_RefGene_Name; media-2.xlsx-S4_DNAm_to_CurrSmk_Reverse_g1-UCSC_RefGene_Name
Genes (25): AHRR, ASIC2, BICDL2, CCDC92, CCNI2, CLPTM1L, FBRSL1, GNAI1, GNG7, GP5, KCTD10, LASP1, LRP5, OXER1, POU2AF1, PRDM11, PRRT3, SIAH3, SLC15A4, SLC25A42, SRM, TMEM52, TP53I13, TRIO, ZC3H12D

Column: media-2.xlsx-S3_DNAm_to_CurrSmk_g2-NearestGene; media-2.xlsx-S4_DNAm_to_CurrSmk_Reverse_g1-NearestGene; media-2.xlsx-S10_DNAmToSmk_Metscape_Annot-MyList; media-2.xlsx-S10_DNAmToSmk_Metscape_Annot-Gene_Symbol
Genes (52): AHRR, AKT3, ASIC2, BCAS4, BCL6, CCDC92, CCNI2, CCRL2, CD247, CDKN1A, CIDEC, CLPTM1L, CXXC5, CYP26A1, DNM3, FAM181B, FBRSL1, FOXJ1, GNAI1, GNG7, GP5, GSE1, KATNAL1, KCTD10, KIAA2012, KRCC1, LASP1, LRP5, NIBAN2, NME5, OSBPL5, OXER1, PAPSS2, PCCA, POU2AF1, PPP2R2B, PRDM11, PRDM16, RGS3, SBSN, SIAH3, SLC15A4, SLC25A42, SLCO5A1, SRM, TMEM52, TP53I13, TRIM69, TRIO, VMO1, VPS26B, ZC3H12D

Column: media-2.xlsx-S5_SmkToDNAm_Metscape_Annot-MyList; media-2.xlsx-S5_SmkToDNAm_Metscape_Annot-Gene_Symbol
Genes (376): ABLIM1, ACKR3, ACTN1, ADAM8, ADCY7, ADCY9, ADK, ADO, ADORA2B, ADRA2A, AHRR, AKT1, ALKAL2, ALPG, ANK3, ANKK1, ANKRD33B, ANPEP, ANXA4, ARAP3, ARFRP1, ARHGAP20, ARID5B, ARL4C, ARPC1A, ASAP1, ATP8A2, ATP9A, AVPR1B, AZIN1, BHLHE23, BIRC6, BLCAP, C4BPB, C5AR2, CACNA1C, CACNA2D4, CAPN15, CARD11, CBFA2T3, CCDC88C, CCM2, CCNE1, CCR8, CD52, CD80, CD82, CD9, CD96, CDKN1A, CDKN2C, CEBPE, CELF1, CHLSN, CHRM2, CLIC4, CNTNAP2, COMMD7, CPAMD8, CREBBP, CRTC1, CSNK1G3, CSRP1, CUX1, CXXC5, DAB1, DAD1, DCPS, DENND3, DESI2, DIPK1A, DMRT1, DMTN, DPH5, DTHD1, DYNC2I1, EDARADD, EDEM1, EDIL3, EEIG1, EIF4G1, ELL3, ETS2, ETV6, EVC, EVPL, EXOC2, EXOC3, EXT1, EZR, FAM111B, FBRS, FBRSL1, FBXL18, FBXO5, FGF2, FJX1, FLRT2, FOXJ1, FOXP1, FRMD4A, FSIP1, GALNT2, GASK1B, GFI1, GLIS1, GNAI1, GNG7, GPR132, GPR68, GPX1, GSE1, H3C10, HAPLN3, HDAC4, HEXD, HIVEP3, HK1, HK3, HMGA1, HNRNPA1, HNRNPF, HOXA2, HOXA7, HOXB3, HYKK, ID3, IGF1R, IL18RAP, IL1R1, IL4R, IL6, IMMP2L, INTS6, ITGA2B, ITGAL, ITIH1, ITPK1, JAML, JARID2, JMJD8, KAT6A, KCNJ12, KCNQ1, KIAA2012, KLF2, KLF6, KLHDC7B, KLRB1, KRT8, L3MBTL3, LARP4B, LCP2, LDLRAP1, LGALSL, LMAN2, LNX2, LRFN3, LRRC32, LRRC8D, LUC7L, LY86, MAD1L1, MAML2, MANF, MAPK7, MAPK8IP3, MAPKBP1, MARCHF4, MCRIP2, METTL9, MGAT4B, MIDEAS, MNMIP1, MOB2, MPPED2, MRPS34, MS4A3, MSRB3, MTARC2, MTSS1, MTSS2, MTURN, MYBBP1A, MYH10, MYO1G, NAB2, NAV2, NCF4, NCK2, NEDD9, NEMF, NEURL1B, NEUROG1, NFATC2, NFE2L2, NFE2L3, NFKBIA, NFKBIE, NLRC5, NOL4L, NOTCH1, NOX4, NPM1, NPPA, NR1H3, NR2F6, NRG2, NTMT2, PABPC4, PARD3, PATZ1, PCDH9, PCGF3, PCNX2, PDE7B, PDGFRB, PDZD2, PER1, PGLYRP2, PIK3R1, PIK3R5, PITPNA, PLEKHA6, PLEKHF1, PLXNA2, PNMA1, POLR2F, POLRMT, POMGNT1, POU2AF1, PPM1F, PPP1R15A, PRAM1, PRDM1, PRDM10, PRDM16, PRG2, PRMT1, PRSS23, PSMA7, PSMB1, PTGDR, PTGFRN, PTH2R, PTK6, PWWP2B, QSER1, RAB34, RAD52, RAPGEF2, RARG, RASL12, RB1, RBM26, RCN1, RCOR1, RECQL5, RETSAT, RGS10, RGS12, RGS13, RHBDL3, RHOG, RILPL1, RMI2, RNASET2, RNF182, RNF187, RNF223, RP1, RPL3, RPS6, RPS8, RUNX3, S100B, SCN4B, SCN7A, SCP2, SEMA3C, SEMA3F, SEMA7A, SEPTIN9, SERINC5, SERTAD2, SFSWAP, SGCE, SGIP1, SH3BP5, SHANK2, SIN3B, SIRT2, SIRT5, SKI, SLC20A1, SLC24A3, SLC25A42, SLC38A1, SLC39A1, SLC43A3, SLC8A3, SMAD6, SMG6, SMIM7, SMPD3, SNED1, SOCS3, SPG7, SPON1, SPPL2B, SPR, SPRY4, SPSB1, SSH1, ST6GAL2, STAT4, STK25, STMN3, STX2, TAF10, TBC1D16, TBC1D4, TCEA3, TENT5C, TIFAB, TMEM178A, TMEM184B, TMEM51, TMTC4, TNFAIP8, TNFRSF1B, TNFRSF8, TNIK, TNIP2, TNRC18, TNRC6B, TOLLIP, TP53I13, TPCN2, TPI1, TPST1, TPST2, TRAF3, TRAM2, TRIM69, TRIO, TRIOBP, TRMT112, TSTD2, TTC7A, TUB, UBE2C, UXS1, VGLL4, VPS26B, WDR1, WNT7A, YWHAQ, ZBTB16, ZBTB45, ZBTB46, ZC3H12A, ZC3H12D, ZC3H3, ZDHHC14, ZFHX3, ZFPM1, ZFYVE21, ZMAT4, ZMIZ1, ZNF354B, ZNF362, ZNF365, ZNF385D, ZNF492, ZNF7

Column: media-2.xlsx-S27_FormSmk_to_DNAm_g1-UCSC_RefGene_Name; media-2.xlsx-S28_FormSmk_to_DNAm_Reverse_g2-UCSC_RefGene_Name
Genes (11): ADRA2A, AHRR, ATOX1, COLEC12, EEIG1, HSD17B8, KCNJ12, MYO1G, PRR15, TP53I13, ZC3H12D

Column: media-2.xlsx-S27_FormSmk_to_DNAm_g1-NearestGene; media-2.xlsx-S28_FormSmk_to_DNAm_Reverse_g2-NearestGene
Genes (21): ADRA2A, AHRR, ALPG, ATOX1, AZIN1, BAK1, CDKN2C, COLEC12, DPH5, EEIG1, HLA-DRB5, KCNJ12, MFRP, MYO1G, PRMT1, PRR15, RB1, TMEM51, TP53I13, YWHAQ, ZC3H12D
